Paper: PMC9675474
Gene lists read by software from the paper's tables and supplementary files (Rummagene). Names were converted to human gene symbols, whatever the organism studied; row order is not kept.

Column: jciinsight-7-163795-s265.xlsx-Three_way_analysis-Gene_Symbol
Caption: Supplemental data set 1
Genes (851): ABI2, ABTB3, ACD, ACOT9, ACP3, ACTN4, ACTR10, ACTR1A, ADAM33, ADARB1, ADGRL1, ADI1, ADTRP, AFF1, AK3, AKAP13, AKAP8, AKAP8L, AKNA, AKR1B1, ALDH1B1, ALDH3B1, ALG5, ALG6, ALMS1, AMZ2, ANAPC13, ANAPC7, ANKRD17, AP3D1, AP3M1, AP5M1, APBB2, APPL1, ARAP1, ARHGEF1, ARID4A, ARIH2, ARL4A, ARL6IP4, ARL8B, ARPC5, ARV1, ASPH, ATE1, ATF7, ATF7IP, ATG3, ATM, ATP11C, ATP5F1D, ATP5MJ, ATP5MK, ATP6V0A2, ATP6V0E1, ATP6V0E2, ATP6V1D, ATP8B3, ATXN1L, ATXN7L1, AUP1, AVIL, AZI2, BACC1, BCAS4, BCCIP, BCL11B, BCLAF1, BET1L, BLTP1, BRAF, BRIX1, BROX, BTAF1, BTBD1, BUB3, C10orf67, C11orf21, C18orf32, C19orf12, C1D, C1GALT1, C2orf69, CAMK4, CAND1, CAND2, CAPRIN1, CARD11, CASP10, CBFB, CBR4, CCDC152, CCDC43, CCDC7, CCL5, CCNA2, CCRL2, CD163, CD244, CD2AP, CD3D, CD5, CD7, CD96, CDC5L, CDK13, CDK14, CDK16, CDK17, CDKN2D, CEP43, CEP44, CERS2, CERS6, CFAP20, CFAP68, CGAS, CGGBP1, CHD3, CHMP2B, CHMP5, CIRBP, CITED2, CLEC4A, CLEC4D, CLSTN1, CMAS, CMBL, CMPK2, CMTM3, CNOT1, CNOT9, COA8, COPS2, COPS8, COQ5, COX16, CPEB2, CPSF6, CRYZL1, CSDE1, CSE1L, CTBP2, CTSS, CTSZ, CUTA, CUX1, CYBB, CYP1B1, CYP2R1, CYSLTR1, DAPP1, DAZAP1, DBT, DCLRE1C, DCP1A, DDT, DDX59, DDX60, DDX60L, DEDD, DENND1B, DENND2D, DENND6A, DHFR2, DHRS9, DHX33, DIABLO, DIDO1, DIP2A, DIP2B, DLG1, DLGAP4, DNAH17, DNAH3, DNAJA1, DNPEP, DOCK4, DOCK8, DOK4, DOP1B, DSE, DSTN, DTX3L, DYNLT1, DYNLT2, E2F3, EAF1, ECHDC2, EEIG1, EGLN2, EGR1, EIF2AK2, EIF2B5, EIF3F, EIF4B, ELF1, ELP3, EMD, EME2, ENO2, ENOSF1, ENTPD6, EP400, EPPK1, EPSTI1, ERCC1, ERMN, ERP29, ESCO1, ESRRA, ETF1, EVL, EXOC7, EXT2, EZH2, FAF1, FAHD2A, FAM117B, FAM120A, FAM161B, FAM199X, FAM241A, FANCA, FARSB, FBL, FBXL17, FBXO30, FBXO46, FBXW12, FCGR2A, FCGR2C, FCRL3, FGFR1, FHIT, FLT1, FMNL2, FOXH1, FOXJ3, FPGT, FRA10AC1, FRS2, FXYD5, FXYD6, FYCO1, FYTTD1, GALNT7, GAPT, GATD1, GBP1, GIGYF1, GIMAP4, GLG1, GLRX, GLT8D1, GLUD1, GNAI2, GNB5, GNL2, GNPAT, GORASP1, GPALPP1, GPBP1, GPRASP1, GRAMD1A, GRK5, GTF3C3, GTPBP3, GTPBP6, GTSE1, H1-3, H2AJ, HAUS1, HAUS2, HAUS5, HCCS, HCFC1, HCFC2, HCLS1, HCST, HDHD2, HERC5, HERC6, HLA-DPB1, HMGB1, HMGB2, HNRNPA0, HNRNPLL, HNRNPUL2, HPSE, HSF2, HSH2D, HSPB1, HUS1, ICOS, IDE, IDH3B, IFI16, IFI44, IFI44L, IFI6, IFIH1, IFIT1, IFIT2, IFIT3, IFIT5, IFNAR2, IGIP, IL10RB, IL11RA, IL13RA1, IL15, IL18RAP, IL6ST, IMPA1, INO80E, IRF5, IRF9, ISG15, ITFG2, ITGA6, ITGB7, IVD, JDP2, KCNAB2, KCTD10, KDM7A, KIAA2013, KIF5B, KIFC2, KLHL22, KLHL24, KLHL8, KLRB1, KRCC1, KRTCAP2, KYNU, LAMTOR3, LAMTOR5, LANCL1, LAP3, LARP4, LARP4B, LARP7, LDLRAP1, LIG1, LILRA4, LIMD1, LOC728743, LPIN2, LSM2, LSM3, LYG1, LYPLA2, LYRM2, LYRM4, LYSMD2, MADD, MAGED1, MAL, MAML2, MAP2K7, MAP3K4, MAP4K1, MAPK8IP3, MAZ, MCAM, MCTS1, MDC1, MED14, MED16, MED17, MED28, MEGF9, METAP2, METTL13, METTL16, METTL4, MFAP3, MFNG, MGAT4A, MIER3, MIS12, MITD1, MLLT11, MLLT6, MOB4, MOGS, MORF4L2, MRM2, MRPL21, MRPL28, MRPL36, MRPL38, MRPL40, MRPL41, MRTFB, MSI2, MTMR6, MTX3, MUC8, MUL1, MX1, MYCBP2, MYEF2, MYO1G, MZT1, MZT2B, N4BP1, NAB1, NAE1, NAPA, NAPG, NAXE, NCK1, NCOA7, NDRG1, NDUFA12, NDUFB1, NDUFB11, NDUFV1, NEIL2, NET1, NFKB2, NFKBIA, NFX1, NFYA, NINJ1, NIPSNAP1, NKAPD1, NLN, NLRC3, NOG, NOL4L, NOL7, NOL8, NOP2, NOP53, NOP56, NOP58, NOSIP, NPAT, NSA2, NT5C3A, NUCB2, NUCKS1, NUDT17, NUMA1, NUP188, NUP43, OAS3, OCIAD1, OSBPL5, OXLD1, PAICS, PARP9, PATL1, PATZ1, PBXIP1, PCED1A, PCED1B, PCNT, PCYOX1L, PDCD5, PDE4B, PDE4C, PDE8A, PDZD4, PEBP1, PECR, PEX19, PFAS, PGAP3, PGF, PGGT1B, PGPEP1, PHACTR2, PHAX, PHF11, PHF12, PHF3, PHKG2, PIDD1, PIGG, PIK3AP1, PIM1, PIP4K2B, PIP5K1C, PITPNC1, PLAC8, PLCL2, PLEKHH1, PLOD1, PLPP6, PLSCR1, PMAIP1, PMPCB, PMVK, PNO1, POLD2, POLD4, POLR1F, POLR2E, POLR2H, PON2, POP7, POU6F1, PPA2, PPFIA1, PPP1R12C, PPP1R2, PPP1R3E, PPP6R2, PPRC1, PRDM15, PRDM4, PRICKLE1, PRKAR2A, PRKCD, PRKCSH, PRPF40A, PRPF8, PRR11, PRR12, PRRC1, PRRC2A, PSMA1, PSMA4, PSMB5, PTCRA, PTEN, PTGES3, PTK2B, PTPRS, PUDP, PVRIG, PXK, PYCARD, QKI, QNG1, R3HDM1, RAB1A, RAB29, RAB3IP, RABGEF1, RASA2, RASEF, RASSF1, RBM14, RBM19, RBM7, RC3H2, RCAN3, REC8, RECK, RESF1, RETREG1, REXO1, RFTN1, RFXAP, RIC1, RICTOR, RIOK2, RIPK3, RIPOR2, RLIG1, RMDN1, RMI1, RNF111, RNF113A, RNF144A, RNF157, RNF167, RNF175, RNF19B, RNF213, RNF216, RNF6, RP2, RPH3AL, RPL11, RPL22L1, RPL32, RPL35A, RPL4, RPL7A, RPRD2, RPS13, RPS18, RPS23, RPS26, RPS29, RPS6KC1, RPSA, RRP1, RRP36, RSAD2, RTL10, S1PR4, SAE1, SAMD9, SAMD9L, SAMM50, SART3, SBNO2, SCAI, SCAMP2, SCARB2, SCLY, SDE2, SDR39U1, SEC23A, SEC23IP, SEC31B, SEC61B, SEH1L, SELENOH, SEPHS1, SERBP1, SERGEF, SERINC1, SFI1, SFXN2, SHISA5, SHISAL2A, SHTN1, SIGLEC1, SIT1, SIVA1, SLC17A5, SLC22A3, SLC25A16, SLC25A42, SLC25A46, SLC30A5, SLC33A1, SLC35A3, SLC35D4, SLC35E1, SLC35E2B, SLC39A8, SLC39A9, SLC41A1, SLC49A4, SLC71A1, SLC75A1, SLC7A6, SLC9B2, SLFN12, SLX4IP, SMCHD1, SMCR8, SMIM7, SMPD1, SNRNP40, SNRNP70, SNRPF, SNX15, SOCS4, SON, SP100, SP110, SPART, SPECC1L, SPG7, SPN, SPPL2A, SPTAN1, SPTB, SPTBN4, SPTLC2, SREK1IP1, SRGAP2, SRGAP2C, SRP54, SSBP1, SSBP2, SSR2, STAT1, STAU1, STK17B, STMN3, STT3A, STX18, SUCLA2, SUMF2, SUN2, SUSD1, SYNGR2, SYNJ2BP, TAF1C, TAF5, TAF9B, TAP2, TARS1, TASL, TATDN3, TBC1D10C, TBC1D23, TCEA3, TCOF1, TCTN2, TDRD3, TDRD7, TEAD2, TENT5A, TFEC, THEMIS, TIAM1, TIMM10B, TIMM9, TIMMDC1, TIMP2, TLE3, TLR6, TLR7, TM9SF1, TMBIM1, TMC8, TMED5, TMEM131, TMEM131L, TMEM187, TMEM204, TMEM250, TMEM263, TMEM50B, TMEM60, TMEM87B, TMLHE, TNFAIP6, TNFRSF10A, TNFSF10, TNFSF13B, TOMM40L, TOR1B, TPM2, TPMT, TRABD2A, TRAF1, TRAF7, TRAFD1, TRANK1, TRAPPC12, TRIM22, TRIM25, TRIM26, TRIM5, TRIM65, TRIOBP, TRMT10B, TRMT13, TRPS1, TRPT1, TRPV1, TRRAP, TSEN54, TSLIG3A, TSPYL2, TSR1, TTC1, TTC22, TTC3, TWF2, TXNDC9, TYW2, UACA, UBE2A, UBE2F, UBE2G2, UBE2Q2, UBQLN4, UBTF, UBXN2A, UCHL3, UNC119B, UQCC2, USF2, USP18, USP25, UXT, VAMP3, VASP, VAV3, VPS25, VPS33B, VPS52, VRK2, WDR27, WDR4, WDR47, WDR48, WDR54, WDR6, WIPI1, WWC3, XAF1, XPNPEP3, XPO4, XPO7, XRCC2, XRN1, YEATS2, YIPF4, YJU2B, ZBED5, ZBED8L, ZBP1, ZBTB20, ZBTB24, ZBTB33, ZBTB4, ZBTB41, ZC3H7B, ZC3HAV1, ZCCHC10, ZCCHC2, ZDHHC3, ZDHHC6, ZFAND5, ZFC3H1, ZFYVE27, ZMPSTE24, ZMYM4, ZMYND8, ZNF101, ZNF141, ZNF160, ZNF200, ZNF202, ZNF398, ZNF420, ZNF445, ZNF468, ZNF490, ZNF506, ZNF527, ZNF528, ZNF550, ZNF552, ZNF554, ZNF589, ZNF592, ZNF611, ZNF721, ZNF747, ZNF764, ZNF836, ZNF880, ZNRF2, ZRSR2
